Paper: PMC8590244
Source: Rummagene, which extracts columns of genes from supplementary tables. Genes are given as human symbols even where the study used another organism, and not in the table's order.

Column: 12864_2021_8138_MOESM1_ESM.xlsx-Table_S2-Unnamed_5
Caption: Considering only the variants between the two groups (healthy and UH-affected pigs), **1**  Additional file 1: Table S1. Variants (SNPs and InDels) identified in the whole-exome and RNA sequencing that differed between normal and umbilical hernia-affected pigs, and their respective genotypes. Table S2. Total number of variants (SNPs and InDels) identified in the whole-exome sequencing that differed between normal and umbilical hernia-affected pigs and its annotation and consequence predicted with the VEP tool. Table S3. Total number of variants (SNPs and InDels) identified in the transcriptome analysis that differed between normal and umbilical hernia-affected pigs and its annotation and consequence predicted with the VEP tool. Table S4. Polymorphisms and genes associated to umbilical hernia in pigs annotated in the exome and transcriptome analyses. Table S5. GO biological process enriched in the DAVID (A) and Panther (B) databases based on the candidate genes identified for umbilical hernia through the analyses of the whole exome and RNA sequencing data. Fig. S1. Electropherogram of all five variants chosen to be validated with Sanger methodology
Genes (47): ACACA, ADPRM, BCKDK, CCT6A, CFAP119, CNR2, DEDD, DHRS11, ELOA, EPHB2, FUCA1, HSD3B7, ITGAM, KCTD7, LUZP1, LYPLA2, MYH13, MYH3, MYH8, MYO19, NIT1, ORAI3, OTOP1, PAPLN, PDLIM5, PFDN2, PHKG2, PRSS53, RAPGEF5, RNF40, ROCK2, SEPTIN14, SETD1A, SLC22A11, SLC66A3, STX1B, STX4, TAMALIN, TEX46, TMEM220, UBASH3B, UNC5D, VKORC1, ZNF629, ZNF646, ZNF713, ZNHIT3

Column: 12864_2021_8138_MOESM1_ESM.xlsx-Table_S2-Unnamed_24
Genes (45): ACACA, ADPRM, BCKDK, CCT6A, CFAP119, CNR2, DEDD, ELOA, EPHB2, HSD3B7, ITGAM, KCTD7, LUZP1, LYPLA2, MYH13, MYH3, MYH8, MYO19, NIT1, ORAI3, OTOP1, PAPLN, PDLIM5, PFDN2, PHKG2, PRSS53, RAPGEF5, RNF40, ROCK2, SEPTIN14, SETD1A, SLC22A11, SLC66A3, STX1B, STX4, TAMALIN, TEX46, TMEM220, UBASH3B, UNC5D, VKORC1, ZNF629, ZNF646, ZNF713, ZNHIT3

Column: 12864_2021_8138_MOESM1_ESM.xlsx-Table_S3-Unnamed_5
Genes (24): ACACA, BCKDK, CCT6A, CLIC4, CREB3L2, DHRS11, ELOA, EOGT, EPHB2, HSD3B7, ITGAM, KCTD7, ORAI3, PRSS53, RNF40, RUSF1, SETD1A, SLC5A2, STX1B, SUMF2, VKORC1, ZNF629, ZNF646, ZNF713

Column: 12864_2021_8138_MOESM1_ESM.xlsx-Table_S3-Unnamed_24
Genes (22): ACACA, BCKDK, CCT6A, CLIC4, CREB3L2, ELOA, EOGT, EPHB2, HSD3B7, ITGAM, KCTD7, ORAI3, PRSS53, RNF40, RUSF1, SETD1A, SLC5A2, STX1B, VKORC1, ZNF629, ZNF646, ZNF713

Column: 12864_2021_8138_MOESM1_ESM.xlsx-Table_S4-Unnamed_5
Genes (19): ACACA, BCKDK, CCT6A, DHRS11, ELOA, EPHB2, HSD3B7, ITGAM, KCTD7, ORAI3, PRSS53, RNF40, SETD1A, STX1B, SUMF2, VKORC1, ZNF629, ZNF646, ZNF713

Column: 12864_2021_Article_8138.nxml--Location
Caption: The general status of the SIFT score obtained using VEP is summarized in Table **5**  Missense variants observed between normal and umbilical-hernia affected pigs with SIFT score calculated in the dbSNP database (Ensembl)12:38026003–38,026,003MYO19MYH8MHY2ZNF713ENSSSCG00000036685ITGAMZNF646SETD1ARNF40ELOAOTOP16:81571496–81,571,496
Genes (9): ELOA, ITGAM, MYH8, MYO19, OTOP1, RNF40, SETD1A, ZNF646, ZNF713
